Paper: PMC12815036
Gene lists read by software from the paper's tables and supplementary files (Rummagene). Names were converted to human gene symbols, whatever the organism studied; row order is not kept.

Column: jitc-14-1-s001.docx-8-Supplementary_Table_8_The_top_15_variants_in_the_WES_analyses
Genes (15): AHNAK2, FAT1, FCGBP, FLG, HLA-DRB1, KMT2D, MUC12, MUC3A, MUC4, PRAMEF1, PRAMEF19, TP53, TTN, USH2A, ZNF717
